Source: Rummagene, which extracts columns of genes from supplementary tables. Genes are given as human symbols even where the study used another organism, and not in the table's order.

Genes (5): CP, DMPK, NRG1, OCA2, TRDN
Column: 12011_2022_Article_3318.nxml--Analyzed_chemical_composition_on_DM_basis
Caption: of 0.3 kg/day [47]. The composition of the basal diet is presented in Table **1**  Ingredients and calculated chemical composition of experimental dietDMCPTDNNDFADFEECaP

Paper: PMC10020321
